Paper: PMC7604501
Gene lists read by software from the paper's tables and supplementary files (Rummagene). Names were converted to human gene symbols, whatever the organism studied; row order is not kept.

Column: pnas.202002360.nxml--Unnamed_0
Caption: association with its capping status as determined by CapIP/Cap-Sn and CapQ experiments (Fig. 3, **Table 1**)  Some, but not all, capping targets are eIF4E nuclear targetsMycCCND1Mcl1Mdm2RNMTRNGTTRAMeIF4AICTNNB1FblRUVBL1Mdm4ACTBGAPDHPOLR2ACDK4Cdc25A
Genes (9): RNMT, RNGTT, GAPDH, ACTB, POLR2A, RUVBL1, CDK4, CCND1, CTNNB1
